Gene lists read by software from the paper's tables and supplementary files (Rummagene). Names were converted to human gene symbols, whatever the organism studied; row order is not kept.

Genes (5): GAPDH, BCL2, PCNA, HTATIP2, PARP1
Column: Table_2.xlsx-Sheet1-Unnamed_0
Caption: may serve as potential drivers for TNBC ( Figure 2B ). CCK8 showed ( **Table S1**)  Protein expression of PCNA, BCL-2, Cleaved-PARP1 and Cleaved-Caspase3 after RSV treated  Click here for additional data file

Paper: PMC7970754
